Paper: PMC12334589
Gene lists read by software from the paper's tables and supplementary files (Rummagene). Names were converted to human gene symbols, whatever the organism studied; row order is not kept.

Column: 41467_2025_62711_MOESM7_ESM.pdf-2-Enriched_Than
Genes (9): ACTN1, AEBP1, APCS, CALR, F7, FABP4, PLEC, SERPINF1, SLC25A5
